Paper: PMC11246879
Source: Rummagene, which extracts columns of genes from supplementary tables. Genes are given as human symbols even where the study used another organism, and not in the table's order.

Column: Table_1.xlsx-ProtAU_Fig6AB-Unnamed_0
Genes (59): TEK, SPARC, FGF2, IL6, SPP1, BIRC5, ESR1, CTSS, GJA8, CCL8, CTSB, IL2RA, PRR4, CSF1, BCL2L1, TNC, AXL, CCL7, TP53, EGFR, CCL20, SELE, LUM, SERPINE1, IL18BP, KLK6, ENPP2, AREG, DKK1, CDK7, PECAM1, CCL2, ANGPT1, COL18A1, PLAU, KLK5, CTSD, CDKN1B, NOS3, GRN, PGR, CCL3, MMP2, VEGFA, MMP9, CDH5, CXCL8, MMP3, VIM, ANGPTL4, LEP, VCAM1, AFP, CA9, KLK3, MUC16, ICAM1, PRL, CDH1
